Paper: PMC12809119
Gene lists read by software from the paper's tables and supplementary files (Rummagene). Names were converted to human gene symbols, whatever the organism studied; row order is not kept.

Column: can-24-4162_supplementary_table_s8_suppst8.pdf-0-Gene_symbol
Genes (9): CARM1 PRMT1 PRMT2 PRMT3 PRMT5 PRMT6 PRMT7 PRMT8 PRMT9
